Source: Rummagene, which extracts columns of genes from supplementary tables. Genes are given as human symbols even where the study used another organism, and not in the table's order.

Genes (10): C2, MT-ATP6, MT-ATP8, MT-ND1, MT-ND2, MT-ND3, MT-ND4, MT-ND4L, MT-ND5, MT-ND6
Column: v1.xml-Table_1-Gene

Genes (7): MT-ATP6, MT-ND1, MT-ND2, MT-ND3, MT-ND4, MT-ND4L, MT-ND5
Column: v1.xml-Table_2-Gene_region

Paper: PMC8179041
